Paper: PMC2755604
Gene lists read by software from the paper's tables and supplementary files (Rummagene). Names were converted to human gene symbols, whatever the organism studied; row order is not kept.

Column: v1.xml-Table_3-Unnamed_0
Genes (6): PGR, AR, ESR1, KLK3, MKI67, STAT5A
